Paper: PMC10160489
Source: Rummagene, which extracts columns of genes from supplementary tables. Genes are given as human symbols even where the study used another organism, and not in the table's order.

Column: Table_2.xlsx-wgcna145nodes-name; Table_2.xlsx-wgcna145nodes-shared_name
Caption: Click here for additional data file
Genes (145): ACAP1, ACP5, APOBEC3G, APOC1, APOL1, ARHGAP30, ARHGAP4, B2M, BAK1, BIRC3, BTN2A2, CASP1, CASP3, CCL13, CCL19, CCR1, CCR5, CD2, CD37, CD3D, CD3E, CD52, CD53, CD74, CD79A, CD8A, CIITA, CORO1A, CSK, CTSC, CTSS, CTSW, CXCL10, CXCL9, CXCR3, CXCR4, CYBA, CYBB, DERL3, DOK2, DTX3L, ERBB2, ERBB3, EVI2A, EVI2B, FERMT3, FMNL1, GBP1, GBP2, GBP3, GBP4, GBP5, GMIP, GPSM3, GRK6, GZMA, GZMB, GZMH, GZMK, H2AC6, HCLS1, HCST, HLA-A, HLA-B, HLA-C, HLA-DMA, HLA-DMB, HLA-DOA, HLA-DPA1, HLA-DPB1, HLA-DQA1, HLA-DQA2, HLA-DQB1, HLA-DQB2, HLA-DRA, HLA-DRB1, HLA-F, ICAM1, ICAM3, IFI27, IFI35, IFI6, IFIT1, IFIT5, IL10RA, IL2RG, IL32, IRF1, ITGB2, LAP3, LAPTM5, LCP1, LGALS9, LGMN, LTB, MMP9, MPEG1, MYO1G, MZB1, NFKBIE, NKG7, NLRC5, NMI, PARP10, PARP14, PARP9, PLEKHO1, PPP1CA, PPP1R18, PSMB10, PSMB8, PSMB9, PSME1, PSME2, PTGDS, PTPN6, RASAL3, RFX5, RGS14, RNF19B, RTP4, SAMD9L, SELPLG, SERPINA1, SLAMF7, SLC15A3, SPI1, SPN, STAT1, TAP1, TAP2, TAPBP, TBC1D10C, TGFB1, THEMIS2, TMC8, TNFAIP3, TNFRSF18, TRIM21, TYMP, UBE2L6, UBE2S, VASP, WARS1, WAS

Column: Table_1.xlsx-151_173_wgcna_comgene-Gene
Caption: Click here for additional data file
Genes (172): ACAP1, ACP5, APOBEC3C, APOBEC3G, APOC1, APOL1, APOL2, APOL6, ARHGAP30, ARHGAP4, ATF5, ATP2B1, B2M, BAK1, BIRC3, BTN2A2, BTN3A1, BTN3A2, BTN3A3, CASP1, CASP3, CCDC167, CCDC88B, CCL13, CCL19, CCR1, CCR5, CD2, CD37, CD3D, CD3E, CD52, CD53, CD74, CD79A, CD8A, CIITA, CKAP2, CNPY3, CORO1A, CSK, CTSC, CTSS, CTSW, CXCL10, CXCL9, CXCR3, CXCR4, CYBA, CYBB, DERL3, DHCR24, DOK2, DTX3L, ERBB2, ERBB3, EVI2A, EVI2B, FBXO6, FERMT3, FMNL1, GBP1, GBP2, GBP3, GBP4, GBP5, GM2A, GMIP, GPSM3, GRK6, GZMA, GZMB, GZMH, GZMK, H2AC6, HCLS1, HCST, HLA-A, HLA-B, HLA-C, HLA-DMA, HLA-DMB, HLA-DOA, HLA-DPA1, HLA-DPB1, HLA-DQA1, HLA-DQA2, HLA-DQB1, HLA-DQB2, HLA-DRA, HLA-DRB1, HLA-F, ICAM1, ICAM3, IFI27, IFI35, IFI6, IFIT1, IFIT5, IFRD2, IL10RA, IL2RG, IL32, IRF1, ITGB2, ITM2C, KCTD5, LAP3, LAPTM5, LCP1, LGALS9, LGMN, LIMD2, LRRC4, LTB, MMP9, MPEG1, MSC, MYO1G, MZB1, NFKBIE, NKG7, NLRC5, NMI, PARP10, PARP14, PARP9, PIM2, PLEKHO1, PPM1K, PPP1CA, PPP1R18, PRSS23, PSMB10, PSMB8, PSMB9, PSME1, PSME2, PTGDS, PTPN6, PTRHD1, RASAL3, RFX5, RGS14, RNF19B, RTP4, SAMD9L, SECTM1, SELPLG, SERPINA1, SLAMF7, SLC15A3, SPI1, SPN, ST6GALNAC4, STAT1, TAP1, TAP2, TAPBP, TBC1D10C, TGFB1, THEMIS2, TMC8, TNFAIP3, TNFRSF18, TRIM21, TYMP, UBE2L6, UBE2S, VASP, WARS1, WAS
